Paper: PMC8145441 (part 3 of 4)
Gene lists read by software from the paper's tables and supplementary files (Rummagene). Names were converted to human gene symbols, whatever the organism studied; row order is not kept.

Column: REVISED_Supplementary_Table_2_light.xlsx-d_HS_HNS_BS-Gene
Genes (2388): A4GALT, AACS, AADACL3, AAK1, AASDHPPT, ABCA1, ABCA4, ABCB4, ABCC1, ABCC2, ABCC3, ABCF2, ABCG1, ABHD2, ABHD6, ABI3, ABR, ABTB3, ACAD10, ACAT1, ACKR3, ACOT2, ACOT4, ACOT7, ACOX1, ACOXL, ACP5, ACSF3, ACSL3, ACSM1, ACSM6, ACSS1, ACTN1, ACTN2, ACTN4, ACTR3C, ACVRL1, ACYP2, ADA2, ADAM12, ADAM19, ADAM29, ADAM9, ADAMTS13, ADAMTS15, ADAMTS16, ADAMTS2, ADAMTS5, ADAMTS8, ADAMTSL4, ADAP1, ADAP2, ADCY2, ADCY5, ADCY7, ADCY9, ADGRD1, ADGRE1, ADGRG3, ADORA2B, ADORA3, ADPGK, ADRA1D, AGAP1, AGO2, AGO4, AGPAT1, AGPAT4, AGRN, AGRP, AHCYL1, AHCYL2, AHNAK, AHRR, AIG1, AIM2, AK5, AKAP1, AKAP12, AKAP13, AKNA, AKR1B1, AKR1C2, AKT1, AKT3, ALAS1, ALDH16A1, ALG14, ALKBH3, ALOX12B, ALOXE3, ALPL, ALS2CL, AMBRA1, AMIGO2, AMMECR1L, AMOTL1, AMPD2, ANAPC15, ANAPC16, ANGPT2, ANGPTL6, ANK2, ANKFY1, ANKH, ANKLE1, ANKMY2, ANKRD11, ANKRD22, ANKRD23, ANKRD28, ANKRD33B, ANKRD40CL, ANKRD44, ANKS1A, ANKS1B, ANKS3, ANO10, ANO2, ANO6, ANO7, ANO8, ANP32E, ANPEP, ANTKMT, ANXA2, AOAH, AOC2, AOC3, AOPEP, AP1B1, AP1M2, AP2S1, APBB2, APEX1, APLP2, APOBR, APOC1, APOE, APOL4, APP, APPL2, AQP9, ARAP3, ARF1, ARF5, ARFGEF3, ARHGAP10, ARHGAP15, ARHGAP18, ARHGAP22, ARHGAP24, ARHGAP26, ARHGAP31, ARHGAP35, ARHGAP45, ARHGAP6, ARHGAP9, ARHGEF10L, ARHGEF11, ARHGEF28, ARHGEF6, ARHGEF7, ARID1A, ARID1B, ARID3A, ARL5C, ARMC2, ARMC8, ARMH3, ARPC4-TTLL3, ARPC5L, ARRB1, ARRDC1, ARRDC2, ARSB, ARSF, ARSG, ASAH1, ASAP1, ASAP2, ASAP3, ASB2, ASB5, ASCC2, ASH2L, ASIC2, ASPM, ASPSCR1, ASXL1, ASXL3, ATCAY, ATF6, ATG10, ATG7, ATMIN, ATN1, ATP10D, ATP11A, ATP13A2, ATP13A4, ATP1A3, ATP2A3, ATP2B4, ATP2C1, ATP6V0A1, ATP6V0C, ATP6V1H, ATP7B, ATP8B2, ATP8B4, ATXN1, ATXN2, ATXN7, AUH, AXIN1, AXL, B3GALNT1, B3GALT4, B3GNT2, B3GNT6, B4GALNT3, BABAM2, BACH2, BAG6, BAHD1, BAIAP2, BANP, BBC3, BBS5, BCAR3, BCAS3, BCAT1, BCL11A, BCL2L1, BCL2L15, BCL7B, BCL7C, BCL9L, BEST1, BICC1, BIN1, BIRC3, BLK, BLM, BLNK, BMAL1, BMF, BRCA1, BRD1, BRD10, BRD2, BRD7, BRF1, BRINP2, BSG, BST1, BTBD19, BTBD9, BTLA, BTNL2, C10orf105, C10orf95, C11orf24, C11orf65, C16orf54, C18orf21, C19orf84, C1QA, C1RL, C1S, C1orf115, C1orf216, C1orf35, C1orf52, C2, C20orf202, C2CD2L, C2CD3, C2orf69, C3, C3orf18, C3orf62, C5AR1, C5AR2, C6orf120, C6orf136, C6orf47, C8A, CAB39, CABLES1, CACNA1A, CACNA1C, CACNA1I, CACNA2D1, CACNA2D2, CACNA2D4, CACNB4, CACNG2, CACUL1, CADM1, CALHM2, CALML3, CAMK2B, CAMK2D, CAMKK1, CAMSAP1, CAMTA1, CAMTA2, CAPG, CAPN2, CAPN8, CAPZB, CARD19, CARM1, CARMIL2, CARS2, CASC3, CASP2, CASP5, CASQ2, CASR, CASZ1, CATSPER4, CATSPERB, CBFA2T2, CBFA2T3, CBLB, CBLC, CBS, CBY3, CCDC12, CCDC13, CCDC14, CCDC142, CCDC146, CCDC149, CCDC28A, CCDC34, CCDC40, CCDC6, CCDC68, CCDC85C, CCDC88C, CCDC97, CCK, CCL22, CCL24, CCL5, CCL8, CCNJL, CCNY, CCP110, CCR1, CCSER2, CD1C, CD2, CD209, CD226, CD244, CD247, CD274, CD300A, CD300E, CD320, CD33, CD3D, CD3G, CD55, CD59, CD5L, CD80, CD82, CD84, CD86, CDC16, CDC42BPB, CDC42EP4, CDCA2, CDH1, CDH12, CDH17, CDH18, CDH4, CDK14, CDK2AP1, CDK4, CDK5RAP2, CDKAL1, CDKL2, CDKL5, CDYL, CEACAM18, CEACAM3, CEACAM6, CELF1, CELF2, CELSR1, CEP192, CEP250, CEP41, CEP85, CES4A, CFAP100, CFAP54, CGNL1, CGRRF1, CHCHD5, CHCHD6, CHCT1, CHDH, CHID1, CHRDL2, CHRNA1, CHRNA3, CHST11, CHST15, CIBAR1, CIITA, CIMAP1C, CISD3, CISH, CIT, CITED1, CLCN7, CLDN4, CLDN9, CLEC10A, CLEC14A, CLEC16A, CLEC7A, CLIC6, CLIP4, CLMN, CLPB, CLSTN1, CLTRN, CLXN, CMIP, CMKLR1, CMSS1, CMTM6, CMTM7, CNEP1R1, CNGA3, CNNM4, CNR2, CNTFR, CNTLN, CNTN4, COA6, COA8, COG5, COL12A1, COL14A1, COL17A1, COL1A1, COL22A1, COL23A1, COL4A2, COLEC11, COMMD1, COQ2, COQ8A, CORO1A, CORO1B, CORO2A, CORO7-PAM16, COTL1, COX7A1, CPEB4, CPM, CPNE4, CPNE5, CPNE6, CPNE7, CPNE9, CPQ, CPSF3, CPSF4, CPT2, CRACDL, CRADD, CRAMP1, CRCT1, CREB1, CREB3L2, CRH, CRIP1, CRISPLD1, CRLF3, CRTC3, CS, CSF1, CSF1R, CSF3R, CSMD1, CSNK1G2, CSNK2A1, CSPG4, CSRP1, CTBP1, CTBP2, CTDSPL, CTIF, CTNNBIP1, CTNNBL1, CTNND1, CTPS1, CTSB, CTSC, CTSH, CTTN, CTTNBP2, CUEDC1, CUL4A, CUX1, CUX2, CXXC1, CXXC5, CYB5R2, CYB5R3, CYFIP2, CYGB, CYP19A1, CYP1B1, CYP27A1, CYP2S1, CYP3A43, CYP3A7-CYP3A51P, CYP4F12, CYREN, CYRIB, CYTH3, CYTH4, D2HGDH, DAB1, DAB2, DAGLA, DAPK1, DAPK2, DAPK3, DCAF5, DCLK2, DCP1A, DCPH1, DCPS, DCTN2, DCUN1D3, DDAH2, DDR2, DDX1, DDX55, DECR1, DECR2, DEDD, DEF8, DENND11, DENND1A, DENND1C, DENND2D, DENND3, DENND4A, DENND4B, DEPDC5, DGAT2, DGCR2, DGKG, DGKZ, DHRS1, DHRS3, DHRS7B, DHRS9, DHX29, DIAPH3, DIDO1, DIPK1C, DIS3L2, DISC1, DIXDC1, DKK3, DLC1, DLG4, DLGAP1, DLGAP4, DLK2, DMRT2, DMRTA2, DMWD, DNAH1, DNAH17, DNAJB12, DNAJB13, DNAJB6, DNAJC11, DNAJC13, DNASE2, DNM2, DNMBP, DNMT3A, DOCK10, DOK2, DOK3, DOP1B, DOT1L, DPEP2, DPH2, DPP10, DPP6, DPP9, DPYSL3, DQX1, DRC12, DRD4, DRG2, DRICH1, DSTYK, DTNA, DTNBP1, DTX4, DUS2, DUSP4, DUSP6, DYM, DYNAP, DYNLL1, DYNLRB1, DYSF, E2F4, EBF1, ECE1, ECHDC1, ECI1, ECM2, ECT2, EDAR, EDRF1, EEF2, EEFSEC, EEPD1, EFCAB8, EFHD2, EGF, EGR2, EHD1, EHD4, EHF, EHMT1, EI24, EID2, EIF4E2, EIF4EBP1, EIF4G3, ELFN1, ELL, ELMO1, ELOVL3, ELOVL6, ELOVL7, EMB, EMC1, EMD, EML2, EML6, EMP3, ENDOG, ENG, ENO1, ENOSF1, ENTPD1, EPAS1, EPB41, EPB41L3, EPHA1, EPHB2, EPS8L1, ERCC4, ERCC6, ERGIC1, ERI3, ERICH1, ERLN, ERMAP, ERN2, ESAM, ESF1, ESPL1, ETFBKMT, ETNK1, ETS1, ETV6, EVA1B, EVI5L, EVL, EVX2, EXD2, EXD3, EXOC2, EXOC6B, EXOSC2, EXOSC7, EXOSC9, EXTL1, FAAP20, FABP5, FAH, FAM107B, FAM120A, FAM131A, FAM149A, FAM170A, FAM178B, FAM181A, FAM219B, FAM228A, FAM53B, FAM89A, FANCA, FAR1, FARP1, FARP2, FAT3, FAXC, FBN1, FBP1, FBXL17, FBXL20, FBXL3, FBXO15, FBXO32, FBXW11, FBXW4, FCRL1, FCRLB, FEN1, FER, FERMT3, FFAR2, FGD5, FGF11, FGGY, FGR, FHAD1, FHIP1A, FIG4, FILIP1, FILIP1L, FKBP11, FKBP14, FKBP15, FKBP2, FKBP9, FLNA, FLT1, FMN2, FMNL3, FNBP1, FNDC3B, FNIP2, FOLR3, FOS, FOSL2, FOXK1, FOXN3, FOXO3, FOXP1, FPGS, FPR2, FRA10AC1, FRMD4A, FRMD4B, FRMPD4, FRYL, FSTL4, FXN, FXYD7, FYB1, FZD6, G6PC3, GABARAPL2, GABBR2, GALNS, GALNT16, GALNT2, GALNT6, GARNL3, GARRE1, GAS7, GATA2, GATAD2A, GATAD2B, GATD3, GBE1, GCH1, GCNT2, GDA, GEN1, GFOD1, GGA2, GGT6, GGT7, GHRHR, GID4, GIGYF2, GIMAP4, GIMAP8, GIPC1, GLB1, GLB1L2, GLG1, GLIPR2, GLIS3, GLP1R, GLRX3, GLTP, GLTPD2, GLYCTK, GMDS, GNA12, GNA14, GNAI2, GNAO1, GNB1, GNB5, GNG7, GNGT2, GNS, GOLGA4, GOLPH3, GOT1L1, GP6, GPA33, GPANK1, GPATCH2, GPATCH8, GPBAR1, GPBP1L1, GPC6, GPD1, GPD2, GPLD1, GPR150, GPR153, GPR15LG, GPR160, GPR183, GPR21, GPR62, GPR68, GPX4, GRAMD2B, GREB1L, GRHL1, GRID1, GRID2, GRIK4, GRIN2D, GRINA, GRK2, GRK3, GRK6, GRM4, GRM6, GSAP, GSDMC, GSE1, GSG1L, GSN, GSTA3, GSTO2, GSTZ1, GTF2F2, GTF2I, GTF3C1, GTF3C6, GUSB, GYS1, H6PD, HAAO, HAND1, HAPLN3, HARS2, HBEGF, HCFC1R1, HCK, HDAC1, HDAC4, HDAC5, HDAC9, HDGF, HDLBP, HEATR5A, HEATR6, HECW2, HERC1, HERC3, HEXB, HEXD, HEYL, HGFAC, HGS, HHLA1, HIBADH, HIC1, HINT2, HIPK2, HIVEP1, HIVEP3, HK1, HK2, HM13, HMG20A, HMGCS2, HMGXB3, HOPX, HOXB3, HOXD12, HOXD8, HPCAL1, HPSE, HPSE2, HRCT1, HRH1, HRK, HS2ST1, HSD17B12, HSD17B8, HSF1, HSF2BP, HSPA14, HSPB6, HTT, HYCC1, ICA1, ICAM2, ICMT, ID3, IDH3B, IFFO2, IFI30, IFNAR2, IFNG, IGF1, IGF2R, IGFALS, IGFBP1, IGFBP2, IGSF9, IKBKB, IKZF1, IL15, IL15RA, IL16, IL17RA, IL17RB, IL1B, IL1R1, IL1R2, IL22RA1, IL32, IL36B, IL40, IL4I1, IL4R, IMMP1L, IMMT, INHBA, INO80C, INPP4A, INPP5A, INPP5B, INPP5D, INPP5E, INSC, INSR, INSYN2A, INTS14, IPCEF1, IQCJ-SCHIP1, IQCN, IQGAP2, IQGAP3, IQSEC1, IQSEC2, IQSEC3, IRAG1, IRAK3, IRF2, IRF4, IRF6, IRF8, IRS2, IRX2, IST1, ITCH, ITGA11, ITGA9, ITGAE, ITGAL, ITGAX, ITGB2, ITGB5, ITIH1, ITLN1, ITPK1, ITPKB, ITPKC, ITPR1, ITPR2, ITPRIP, ITSN1, IWS1, JAK1, JAML, JARID2, JPT1, KANSL3, KANTR, KARS1, KAT8, KATNAL1, KATNIP, KAZN, KCNA2, KCNAB2, KCND3, KCNE1, KCNE3, KCNG3, KCNH1, KCNN4, KCNQ1, KCNQ5, KCNT2, KCTD1, KCTD3, KCTD5, KDM2B, KDM4B, KDM6B, KIAA0232, KIAA0319L, KIAA0513, KIAA0586, KIAA0930, KIAA1755, KIF13B, KIF16B, KIF17, KIF1A, KIF24, KIN, KLF6, KLF7, KLHDC7A, KLHL15, KLHL2, KLHL29, KLK7, KPNA6, KPNB1, KREMEN1, KRI1, KSR1, KSR2, L1TD1, LAIR1, LAMA3, LAMB1, LAMP3, LARP1, LARP4B, LARS2, LASP1, LAX1, LCMT1, LCP1, LDB2, LDHD, LDLRAD3, LDLRAD4, LDLRAP1, LEPR, LETM1, LETMD1, LFNG, LGALS1, LGALS3, LGALS3BP, LGI2, LGR4, LGR6, LHFPL1, LHFPL2, LHPP, LHX5, LILRB1, LIMA1, LIMD1, LIME1, LIMK1, LIMK2, LIMS1, LINGO2, LINGO3, LIPC, LIPE, LLGL1, LLGL2, LMBR1L, LMF1, LMOD3, LMTK1, LMX1B, LONP2, LONRF1, LONRF3, LPAR2, LPAR5, LPCAT1, LPCAT2, LPIN2, LPP, LPXN, LRBA, LRCH1, LRFN4, LRMDA, LRP5, LRRC20, LRRC27, LRRC28, LRRC41, LRRC59, LRRC74A, LRRC75A, LRRK1, LSAMP, LSG1, LSP1, LSR, LST1, LTB, LTB4R, LTBR, LY86, LYAR, LYL1, LYN, LYPD4, LYZL4, LZTFL1, MACC1, MACF1, MACROD1, MACROH2A1, MAD1L1, MADD, MAEA, MAFF, MAFG, MAGI1, MAGOH, MAK16, MAML1, MAML2, MAML3, MAN2A2, MANBAL, MAP1LC3A, MAP1S, MAP2K4, MAP2K6, MAP3K11, MAP3K13, MAP3K20, MAP3K5, MAP3K9, MAP4K3, MAPK1, MAPK4, MAPKAPK3, MAPT, MARCHF6, MARCO, MARK2, MATCAP1, MAZ, MB21D2, MBD5, MBL2, MBNL2, MBP, MCC, MCEMP1, MCF2L, MCF2L2, MCHR1, MCM2, MCPH1, MCRIP2, MCTP1, MCUB, MDM2, MDM4, ME1, MED12L, MED15, MED20, MED26, MED27, MED8, MEF2A, MEFV, MEGF11, MEIKIN, MEP1A, METTL1, METTL16, METTL22, METTL9, MFAP5, MFSD12, MGAT1, MGAT3, MGAT4A, MGAT4B, MGLL, MGMT, MGRN1, MICAL2, MICALL1, MICB, MID1, MID1IP1, MIDEAS, MIEF2, MIGA2, MINDY1, MINK1, MIS18BP1, MITF, MIX23, MKLN1, MKNK1, MLLT3, MME, MMP14, MMP19, MN1, MOCS3, MOG, MOGS, MON1A, MORN1, MPIG6B, MPPE1, MPPED1, MPRIP, MPZL2, MR1, MRNIP, MROH6, MRPL33, MRPL38, MRPL48, MRPS12, MRPS15, MRTFA, MS4A14, MSANTD3-TMEFF1, MSI2, MSRB2, MT1M, MTA1, MTCL2, MTF1, MTG2, MTHFD1, MTHFD1L, MTMR11, MTMR3, MTMR7, MTNR1A, MTO1, MTR, MTRES1, MTX2, MUC1, MUC21, MUC4, MUSK, MVB12B, MX1, MXD1, MXD3, MYB, MYBPC1, MYCN, MYG1, MYH10, MYH14, MYH15, MYH9, MYO10, MYO16, MYO1A, MYO1B, MYO1C, MYO1D, MYO1E, MYO1G, MYO5C, MYO7B, MYO9B, MYOD1, MYOF, MYOG, MYOM3, MYORG, N4BP2L2, NAALADL1, NACC2, NADK, NAF1, NAGLU, NAPA, NAPB, NAPRT, NARS2, NAT14, NAV2, NAXD, NBL1, NBPF20, NCEH1, NCF2, NCF4, NCK2, NCOA2, NCOR2, NCS1, NDE1, NDRG1, NDRG2, NDUFA12, NDUFS8, NECAP2, NEDD9, NEK3, NEK6, NELFA, NEURL1B, NFE2L1, NFIA, NFIC, NFKBIL1, NFRKB, NFU1, NGF, NHEJ1, NHERF1, NIBAN2, NIPAL3, NIPSNAP3B, NISCH, NLK, NLRC3, NLRC4, NLRP3, NLRX1, NME2, NME3, NMRK2, NOB1, NOD1, NOD2, NODAL, NOL4L, NOL8, NOLC1, NOP14, NOP58, NOPCHAP1, NOS1, NOS1AP, NOS2, NOTCH1, NOTCH4, NOX5, NPC2, NPFF, NPLOC4, NPR1, NR1H3, NR1H4, NR3C1, NREP, NRG3, NRP1, NRP2, NRROS, NSD3, NSL1, NSMCE1, NSMCE2, NT5C1A, NTM, NTN1, NTPCR, NTRK1, NTRK3, NUB1, NUCKS1, NUDCD3, NUDT5, NUP107, NUP160, NUP85, NWD1, NXF1, NYNRIN, OAZ3, OCA2, OCIAD2, ODAD4, OGDH, OGFOD3, OLFM4, OPRM1, OR2H1, OR2M5, OR51E2, OSBPL3, OSBPL5, OSBPL6, OSR1, OTOF, P2RX1, P2RX4, P2RX7, P2RY6, P3H1, P3H3, P4HA3, P4HB, PACRG, PACS1, PACS2, PACSIN2, PAF1, PAG1, PAH, PAK1, PAK4, PAK5, PALD1, PALLD, PALM2AKAP2, PAQR5, PARP12, PARP4, PARP6, PARVA, PASK, PAX1, PAX5, PBX1, PBX4, PCARE, PCDH1, PCDH10, PCDHGA2, PCDHGA4, PCED1B, PCID2, PCIF1, PCNX1, PCSK7, PDCD11, PDCD2L, PDE11A, PDE1B, PDE3B, PDE4A, PDE4D, PDE4DIP, PDE5A, PDE6A, PDE7B, PDE9A, PDGFD, PDGFRA, PDLIM1, PDLIM2, PDLIM4, PDS5A, PDXK, PDZD2, PEBP4, PECR, PELI1, PEPD, PER2, PEX14, PEX16, PEX19, PEX5, PFDN1, PFKFB3, PFKP, PGD, PGGT1B, PGS1, PHC2, PHF11, PHF20, PHKA2, PHLDA1, PHLDA3, PHLDB1, PHOSPHO1, PI4K2A, PICALM, PIEZO1, PIEZO2, PIGR, PIGU, PIGV, PIK3C2B, PIK3CD, PIK3R1, PIK3R2, PIK3R5, PILRA, PIP5K1B, PIPOX, PISD, PITPNC1, PITPNM1, PITPNM2, PKD1L2, PKD2L1, PKIA, PKIB, PKIG, PKN2, PKP1, PLA1A, PLA2G15, PLA2G2C, PLA2G7, PLA2R1, PLAAT3, PLAT, PLAUR, PLBD1, PLBD2, PLCG2, PLCH2, PLEC, PLEKHA7, PLEKHB1, PLEKHG6, PLEKHH3, PLEKHO1, PLIN1, PLOD3, PLPBP, PLPP1, PLPP3, PLSCR3, PLSCR4, PLSCR5, PLTP, PLXNB2, PLXND1, PMFBP1, PMVK, PNKD, PNPLA1, PNPLA2, PNPLA6, POC1A, PODXL, POLR1A, POLR1H, POLR2H, POLR2M, POR, POU2F1, PPARD, PPARG, PPARGC1A, PPARGC1B, PPCDC, PPFIBP2, PPIL6, PPM1H, PPP1R10, PPP1R16A, PPP6R2, PRAG1, PRAM1, PRDM1, PRDM16, PRDM2, PRELP, PREX1, PRKAG2, PRKAR1B, PRKCE, PRKCQ, PROM2, PRPF6, PRPS2, PRR12, PRR5L, PRRT4, PRSS41, PRUNE1, PRUNE2, PSAP, PSD3, PSMA1, PSMB10, PSMC5, PSMD3, PSME3IP1, PSMF1, PSRC1, PSTPIP2, PTCH1, PTGFRN, PTGR3, PTK2B, PTK7, PTPMT1, PTPN1, PTPN3, PTPN6, PTPRB, PTPRC, PTPRCAP, PTPRE, PTPRG, PTPRJ, PTPRN2, PTPRU, PURG, PWP2, PXN, PYCARD, QDPR, QPRT, QTGAL, QTMAN, QTRT1, R3HDM2, RAB11B, RAB11FIP1, RAB11FIP4, RAB13, RAB1B, RAB27A, RAB2A, RAB30, RAB31, RAB32, RAB38, RAB3D, RAB40B, RAB4A, RAB5C, RAB8B, RABGAP1, RABGAP1L, RAC1, RAC2, RAD51B, RAI1, RALGDS, RAMP1, RANBP3L, RAPGEF1, RAPGEF2, RAPGEF3, RARA, RARB, RASA3, RASAL1, RASAL2, RASAL3, RASGEF1B, RASGRF1, RASL10B, RASSF2, RASSF3, RASSF5, RASSF8, RBBP5, RBCK1, RBFOX1, RBM19, RBM20, RBM47, RBMS2, RBP4, RBPMS, RCAN1, RCAN2, RCC1, RCC2, RCSD1, RD3, RDH10, REDIC1, REEP5, RELT, REPS1, RERE, RET, RETREG1, RETREG3, RFFL, RFTN1, RFX2, RFX3, RGCC, RGL1, RGS12, RGS3, RGS8, RHBDF2, RHOU, RIMKLA, RIN2, RIN3, RIPOR2, RIPPLY3, RIT2, RMDN3, RNASE9, RNASET2, RNF10, RNF130, RNF175, RNF180, RNF19A, RNF213, RNF214, RNF216, RNF220, RNF32, RNF34, RNH1, ROPN1B, ROPN1L, RORA, RORB, RPGR, RPL27A, RPL28, RPN1, RPRD1B, RPS21, RPS6KA1, RPS6KA2, RPS8, RPTOR, RREB1, RRP15, RSAD1, RSAD2, RSPH14, RSPRY1, RTBDN, RTKN, RTN1, RTN3, RUNX1, RUNX2, RUNX3, RXFP4, RXRA, RXRB, S100A11, S100A3, S100A6, S100P, SAMD3, SAMD4A, SART1, SBF2, SBNO2, SCAI, SCAPER, SCARB2, SCD, SCIMP, SCN11A, SCN1B, SCN8A, SCNN1A, SCRN1, SCYL3, SDCCAG8, SDE2, SDK1, SDS, SEC14L1, SEC22B, SEC22C, SEC23IP, SEC62, SECTM1, SELENON, SELPLG, SEMA3B, SEMA3C, SEMA4D, SEMA6B, SENP5, SEPHS2, SERINC5, SERPINA1, SERPINB6, SERPINC1, SERPINF1, SERPING1, SESN1, SESN2, SESTD1, SETD7, SEZ6L2, SFRP2, SFSWAP, SFT2D3, SFXN5, SGK1, SGMS1, SGMS2, SGPP1, SH2B3, SH2D3C, SH2D4A, SH2D4B, SH2D5, SH3BP2, SH3BP5, SH3BP5L, SH3GL1, SH3KBP1, SH3PXD2A, SH3PXD2B, SH3RF3, SH3TC1, SHANK2, SHLD1, SHMT1, SHQ1, SHTN1, SIGLEC11, SIL1, SIRPA, SIRPB1, SIX3, SKI, SKIC3, SKP2, SLAMF1, SLAMF6, SLC10A1, SLC10A7, SLC11A1, SLC11A2, SLC12A4, SLC12A6, SLC12A7, SLC12A8, SLC14A1, SLC16A5, SLC17A9, SLC19A1, SLC19A2, SLC19A3, SLC1A2, SLC1A4, SLC1A5, SLC20A2, SLC22A25, SLC22A3, SLC23A2, SLC25A10, SLC25A18, SLC25A28, SLC25A34, SLC25A37, SLC25A45, SLC26A9, SLC27A1, SLC29A1, SLC29A3, SLC2A1, SLC2A10, SLC2A13, SLC2A4RG, SLC2A6, SLC2A9, SLC30A2, SLC35C1, SLC37A1, SLC37A2, SLC39A11, SLC40A1, SLC41A3, SLC43A2, SLC44A1, SLC44A2, SLC44A5, SLC45A2, SLC47A1, SLC4A8, SLC51A, SLC5A6, SLC61A1, SLC66A1, SLC6A1, SLC6A12, SLC6A19, SLC75A1, SLC7A6, SLC7A7, SLC7A8, SLC9A1, SLC9C2, SLC9D1, SLCO2B1, SLCO3A1, SLFN12, SLMAP, SLX4, SMAD2, SMAD3, SMAD7, SMARCC1, SMARCC2, SMARCD3, SMCO4, SMG6, SMIM11, SMIM29, SMIM43, SMOC2, SMURF1, SMYD3, SNAPC3, SND1, SNED1, SNRPA, SNTB1, SNTB2, SNX10, SNX18, SNX2, SNX20, SNX22, SNX29, SNX30, SNX33, SOCS1, SOCS3, SOD1, SOD3, SON, SORBS3, SORCS2, SORL1, SORT1, SOX18, SP110, SP140, SP140L, SPARC, SPATA7, SPATS2L, SPECC1, SPEG, SPHK2, SPIDR, SPINK7, SPIRE1, SPIRE2, SPNS3, SPOCD1, SPOCK2, SPOP, SPPL2C, SPRED1, SPTB, SPTBN1, SPTLC2, SRBD1, SRC, SREBF1, SREBF2, SRGAP1, SRGAP3, SRSF11, SSBP3, SSH1, SSNA1, SST, SSTR5, ST3GAL1, ST3GAL3, ST3GAL5, ST3GAL6, ST6GALNAC3, ST7, ST8SIA6, STARD13, STARD7, STAT3, STAT6, STC2, STIM1, STIM2, STIP1, STK16, STK24, STK32C, STON1-GTF2A1L, STPG1, STPG4, STRA6, STX16, STX1B, STX2, SUFU, SULF2, SULT4A1, SUSD4, SUSD6, SUZ12, SV2B, SVIL, SWAP70, SYK, SYN2, SYNE1, SYNGAP1, SYS1, SYT10, SYT17, SYTL2, SYTL3, SZT2, TAB1, TACC1, TACSTD2, TAF4, TAF5L, TAFA5, TAGAP, TALDO1, TANC1, TANC2, TBC1D10A, TBC1D10B, TBC1D10C, TBC1D14, TBC1D2, TBC1D22A, TBC1D2B, TBC1D31, TBC1D4, TBC1D5, TBC1D8, TBCCD1, TBL1X, TBX6, TBXAS1, TCEA3, TCEAL3, TCEANC2, TCF20, TCF25, TCF7L1, TCF7L2, TCL1A, TCTN1, TDO2, TECPR1, TECR, TENM4, TENT2, TENT4A, TERT, TET3, TEX264, TEX29, TFAP2C, TFF3, TFPI2, TGFBR1, TGM2, TGM7, THADA, THEMIS2, THOC6, THSD7A, TIFAB, TIMP2, TIPE1, TIPE3, TJP2, TK2, TKT, TLN2, TLR5, TM4SF1, TM4SF19, TM9SF4, TMC1, TMC5, TMCC1, TMED10, TMED4, TMED7-TICAM2, TMEM101, TMEM120A, TMEM120B, TMEM126A, TMEM131, TMEM131L, TMEM163, TMEM175, TMEM179, TMEM207, TMEM209, TMEM232, TMEM273, TMEM38A, TMEM43, TMEM51, TMEM62, TMEM63A, TMEM67, TMEM74B, TMEM86A, TMEM9, TMEM91, TMEM94, TMIE, TMIGD3, TMOD3, TNFAIP2, TNFAIP8, TNFRSF1A, TNFRSF1B, TNFRSF21, TNFRSF8, TNFSF10, TNFSF12, TNFSF13, TNFSF4, TNIK, TNIP3, TNNT3, TNRC6B, TNRC6C, TNS1, TNS2, TNS3, TOLLIP, TOM1L2, TOP1MT, TOX, TP53I11, TPCN1, TPCN2, TRABD2A, TRABD2B, TRAF1, TRAF3, TRAF6, TRAM2, TRAP1, TRAPPC10, TRAPPC12, TRAPPC2L, TRAPPC3, TRAPPC5, TRAPPC9, TREM1, TREX1, TRIB1, TRIM10, TRIM14, TRIM21, TRIM27, TRIM44, TRIM55, TRIM58, TRIM9, TRIO, TRIP13, TRNT1, TRPM2, TRPS1, TRRAP, TSG101, TSPAN11, TSPAN14, TSPAN15, TSPAN16, TSPEAR, TSPYL4, TTC12, TTC21A, TTC7A, TTC7B, TTI1, TTK, TTLL4, TTN, TTYH3, TUBA1C, TUBB2A, TUBGCP2, TULP4, TUT4, TWF2, TXN, TXNDC11, TXNRD2, TXNRD3, TYK2, TYROBP, TYW1B, TYW5, UACA, UBAC2, UBASH3B, UBE2C, UBE2E2, UBE2H, UBE2QL1, UBE3C, UBE3D, UBN1, UBN2, UBR4, UBXN11, UCK2, UCP2, UEVLD, UFM1, UMOD, UNK, UPP1, UPP2, UROS, USP2, USP30, USP31, USP33, USP36, USP39, USP4, USP49, USP7, UTP14C, UTRN, UVRAG, VAC14, VAPB, VASH2, VASP, VCAN, VDAC1, VDR, VKORC1, VMP1, VPS13C, VPS45, VPS52, VPS53, VSIR, VTCN1, VWA5B1, VWF, WBP2NL, WDFY2, WDR1, WDR13, WDR25, WDR4, WDR46, WDR47, WDR48, WDR72, WDR88, WDR90, WFDC10B, WFDC13, WIPI1, WIPI2, WNT5B, WWC1, WWOX, WWP2, XKR6, XPC, XPNPEP1, XYLT1, YBX2, YJU2, YPEL2, YTHDF1, YWHAE, ZBED6, ZBTB10, ZBTB16, ZBTB17, ZBTB20, ZBTB3, ZBTB38, ZBTB46, ZC2HC1A, ZC2HC1C, ZC3H12A, ZC3H4, ZC3H7A, ZCCHC10, ZCCHC18, ZCCHC9, ZDHHC16, ZDHHC24, ZDHHC4, ZDHHC7, ZEB2, ZFAT, ZFHX3, ZFPM1, ZFYVE16, ZFYVE26, ZG16B, ZGLP1, ZHX2, ZIC2, ZMAT3, ZMIZ1, ZMIZ2, ZMYND11, ZMYND8, ZNF135, ZNF205, ZNF219, ZNF276, ZNF280B, ZNF341, ZNF365, ZNF366, ZNF385A, ZNF438, ZNF556, ZNF586, ZNF589, ZNF609, ZNF618, ZNF628, ZNF644, ZNF710, ZNF740, ZNF746, ZNF76, ZNF787, ZNF789, ZNF821, ZNF831, ZNF839, ZNRF3, ZSCAN25, ZSCAN32, ZSWIM8, ZXDC

Column: REVISED_Supplementary_Table_2_light.xlsx-e_HS_HNS_5mC-Gene
Genes (1408): A2M, AAK1, AARS2, ABAT, ABCB8, ABCC1, ABCC2, ABCC4, ABCG1, ABHD12, ABHD6, ABI3, ABLIM2, ABLIM3, ABR, ACACA, ACAD11, ACAP1, ACAT1, ACKR3, ACOXL, ACP5, ACSL1, ACSS1, ACSS3, ACTN1, ACVRL1, ACYP2, ADAM12, ADAM19, ADAMTS15, ADAMTS8, ADAMTS9, ADAMTSL1, ADAMTSL3, ADAP1, ADCY7, ADCY9, ADGRE1, ADGRG5, ADORA1, ADORA2B, ADORA3, ADTRP, AFF1, AGRN, AHI1, AHRR, AK5, AKAP12, AKAP13, AKAP6, AKT1, AKT3, ALAS1, ALDH1A2, ALDH1L2, ALDH2, ALDH3B1, ALK, ALOX12B, ALOX15B, AMBRA1, AMFR, AMOTL1, AMPD2, ANAPC15, ANGPTL6, ANK1, ANKH, ANKMY2, ANKRD11, ANKRD28, ANKRD44, ANKS1A, ANO6, ANTXR1, AOAH, AOC2, AOC3, AP3B2, APBB2, APLP2, APOL4, APP, ARB2A, ARHGAP17, ARHGAP22, ARHGAP24, ARHGAP26, ARHGAP32, ARHGAP9, ARHGEF10L, ARHGEF26, ARHGEF28, ARHGEF3, ARHGEF7, ARID3A, ARID5B, ARL2, ARL5C, ARMC2, ARMC8, ARMH3, ARNT2, ARPC4-TTLL3, ARRB1, ARSG, ASAP1, ASB2, ASIC2, ASPNAT, ASRGL1, ATAD3B, ATF5, ATF6, ATG7, ATG9A, ATMIN, ATN1, ATP10D, ATP11B, ATP2C1, ATP5ME, ATP6V1B2, ATP6V1H, ATP8B2, ATPAF2, ATXN1, B4GALT2, BACH1, BAHCC1, BAHD1, BAIAP2, BANP, BCAR3, BCAS3, BCL10, BCL11B, BCL2, BEND2, BEND3, BGLAP, BICD1, BIN1, BLK, BLM, BLOC1S6, BLTP3A, BMERB1, BMF, BMI1, BMX, BPIFB1, BRCA2, BRD1, BRD4, BRI3, BSN, BST1, BTBD19, BTBD9, BTF3, BTLA, C10orf105, C12orf42, C16orf46, C1QA, C1QBP, C1QC, C1RL, C1orf52, C2, C3, C3orf22, C6orf136, C8A, C8B, C9orf152, CAB39, CABLES1, CACNA1C, CACNA1D, CACNA1H, CACNA2D3, CACNB1, CALCB, CALHM2, CAMK1D, CAMK2B, CAMKK1, CAMSAP1, CAMTA2, CAP2, CARD11, CARMIL1, CASP10, CAT, CBFA2T3, CBY3, CC2D2A, CCDC124, CCDC149, CCDC182, CCDC85A, CCDC88B, CCDC88C, CCL24, CCNP, CCNY, CCR1, CD163L1, CD1C, CD1E, CD2, CD209, CD226, CD300E, CD300LB, CD63, CD82, CD84, CDA, CDC42BPG, CDC42EP4, CDCA7, CDCP1, CDH22, CDH23, CDH4, CDK5RAP2, CDKAL1, CDKN2A, CEACAM16, CELSR1, CEMIP, CEP131, CEP44, CERKL, CFAP251, CFAP61, CFAP92, CFAP99, CHCHD2, CHCHD6, CHD6, CHD9, CHERP, CHI3L2, CHLSN, CHRNA1, CHRNA3, CHRNB3, CHST11, CHST15, CLCN1, CLCN7, CLDN2, CLEC10A, CLEC16A, CLIC5, CLIC6, CLIP1, CLMP, CLPB, CLRN2, CLXN, CMIP, CMKLR1, CMSS1, CMTM2, CMTM7, CNR2, COA8, COL12A1, COL15A1, COL23A1, COL7A1, COL9A3, COLEC12, COMT, COPE, COQ2, CORO1B, CORO1C, CORO2A, CORO2B, CPNE9, CPSF3, CREB3L4, CREB5, CSF1, CSF1R, CSK, CSNK2A1, CSPG4, CSRP1, CTIF, CTNS, CTSB, CTSC, CTSH, CTSZ, CTTNBP2, CUBN, CUEDC1, CUX1, CXADR, CXCL16, CXCR5, CYB561D1, CYB5R3, CYP11B1, CYP1B1, CYP2J2, CYP3A43, CYP3A7-CYP3A51P, CYP4F12, CYRIA, CYTH2, CYTH3, CYTH4, D2HGDH, DAAM1, DAB1, DAB2, DAB2IP, DAGLB, DCBLD1, DCP1A, DCPS, DDC, DDOST, DDR1, DDR2, DDX59, DEDD2, DEFB124, DENND11, DENND3, DEPDC1B, DEPDC5, DGCR2, DGKI, DGKZ, DHPS, DHRS12, DHX16, DHX32, DIAPH3, DIP2C, DIRAS3, DIS3L, DISP1, DKC1, DLC1, DLEU7, DLG2, DLGAP1, DLGAP4, DLX4, DMTN, DMWD, DNAH17, DNAH7, DNAJB6, DNASE1L3, DNMT1, DNMT3A, DNMT3B, DOCK10, DOK7, DOT1L, DPP9, DPYSL5, DRC12, DRGX, DROSHA, DSE, DSP, DTNA, DTX1, DTYMK, DUSP22, DUSP6, DYNC1I1, DYNLT2B, DYSF, ECHDC2, ECM1, EDDM3A, EEA1, EEIG1, EEPD1, EGF, EHD1, EHD4, EHF, EHMT1, EIF4E, EIF4E2, ELL2, ELL3, ELMO1, ELMO2, EMX2, ENDOV, ENG, ENO1, ENPP6, ENTPD6, EPAS1, EPB41L3, EPC2, EPHA2, EPN2, ERC2, ERCC4, ERCC6L2, ERGIC1, ERMAP, ERRFI1, ESYT1, ETS1, ETV3L, ETV6, EXD2, EXOC2, EXOC4, EXOC6B, EXOG, EXTL3, FAM167A, FAM178B, FAM20C, FAM53B, FANCC, FANCE, FAR2, FBXL14, FBXL7, FBXO15, FBXO32, FBXW12, FCER2, FCRL2, FERMT3, FFAR4, FGD6, FGGY, FGR, FHAD1, FHIT, FHL3, FLCN, FLOT1, FMO1, FNBP1, FNBP1L, FNDC3B, FNIP2, FOXK2, FOXN3, FOXP1, FPR3, FRMD4A, FRMPD2, FRS2, FTO, FUBP3, FXYD1, FXYD6-FXYD2, FZR1, GAK, GALNTL6, GALT, GAPT, GARNL3, GARRE1, GAS7, GATAD2A, GBP5, GCNT2, GDE1, GFOD1, GHRHR, GIPC1, GJB6, GLB1, GLDN, GLI3, GLIS3, GLYATL1, GMDS, GMEB2, GMPR, GNA12, GNA14, GNAI2, GNAL, GNB5, GNG7, GNGT2, GOLGA4, GPA33, GPC6, GPR153, GPR162, GPR183, GPR68, GPX1, GPX3, GRAMD4, GRB10, GREM2, GRID2, GRIFIN, GRIK4, GRIK5, GRINA, GRK6, GSN, GSTA3, GSTZ1, GTF2A1, GTF2H1, GTF2IRD1, GTF3C1, GTPBP2, GUCA2B, GUCY2D, GUSB, HARS2, HAVCR2, HCAR1, HCAR3, HCFC1R1, HDAC4, HDAC5, HDLBP, HEATR3, HECW2, HELZ, HEXIM2, HGFAC, HHLA1, HIF1AN, HINT2, HIVEP3, HK2, HK3, HLA-DMB, HLA-DPA1, HLCS, HM13, HMGCL, HMGCS2, HMGXB3, HNRNPA1, HPS1, HS2ST1, HSD17B12, HSD17B2, HSD3B7, HSF2BP, HTR1B, HTT, HYCC1, IFNGR2, IFRD1, IGF1, IGF2R, IGFBP2, IKBKB, IKBKE, IKZF2, IL15, IL17RA, IL1B, IL26, IL32, IL40, INCENP, INHBA, INPP4A, INPP5A, INS-IGF2, INTS3, IP6K3, IPCEF1, IPO8, IQCE, IQCH, IQCN, IQGAP2, IQGAP3, IQSEC3, IRAG1, ISLR2, ITGA5, ITGA8, ITGAE, ITGAX, ITGB2, ITPK1, ITPKB, ITPR2, ITPRIP, ITSN1, JARID2, JDP2, JPH4, JRKL, KANTR, KAT6A, KATNIP, KCMF1, KCNA1, KCND3, KCNE3, KCNIP1, KCNJ15, KCNMA1, KCNT1, KDM1B, KDM2A, KDM2B, KDM4C, KDM6A, KIAA0408, KIAA0513, KIAA0930, KIAA1217, KIF13B, KIFC3, KIRREL3, KLF13, KLF4, KLF6, KLF7, KLHDC4, KLHL29, KLHL3, KLHL40, KLK6, KNDC1, KPTN, KREMEN1, KSR1, LAMA2, LAMC3, LAMP3, LARP1, LARS2, LAT, LAX1, LCAT, LDLRAD3, LDLRAD4, LDLRAP1, LETMD1, LGMN, LGR4, LHCGR, LHPP, LIMA1, LIMD1, LIMK2, LIMS1, LIPC, LLGL1, LMAN1L, LMBR1, LMF1, LMNB2, LMO1, LMO2, LONP1, LPAR3, LPCAT1, LPP, LPXN, LRCH4, LRP5, LRP8, LRPAP1, LRRC20, LRRC3C, LRRC59, LRRC74A, LRRC75A, LRRFIP1, LSAMP, LSP1, LTB, LY86, LYN, LYPD4, LYRM7, LYVE1, MAB21L3, MACROD1, MACROD2, MACROH2A1, MAD1L1, MAFG, MAK, MAML3, MAN2A2, MAP3K14, MAP3K3, MAPK8IP3, MASP1, MAST1, MAST4, MBP, MCM5, MCOLN1, MED12L, MED15, MED26, MED28, MED29, MED8, MET, METTL1, METTL22, METTL9, MFAP5, MGAT4B, MGLL, MGRN1, MICAL2, MICALL1, MIF4GD, MIX23, MKNK1, MLLT3, MLXIP, MME, MMP14, MPG, MPIG6B, MPRIP, MREG, MROH1, MRPL48, MRPL50, MRPS15, MRTFB, MS4A14, MSI2, MSR1, MSRA, MTARC1, MTHFD1L, MTRES1, MUC1, MUC21, MVB12B, MVK, MXD1, MXD3, MYB, MYBPC1, MYL10, MYL12A, MYO10, MYO1A, MYO1B, MYO1C, MYO1E, MYO9B, MYT1, NAA15, NAPRT, NAV1, NBPF20, NCF2, NCF4, NCK2, NCOR1, NCOR2, NCR3, NDRG1, NDRG2, NDUFS8, NECTIN4, NEDD9, NEK6, NFAM1, NFAT5, NFIA, NFKBIZ, NHEJ1, NIBAN2, NIN, NLGN3, NLRC5, NLRP3, NLRP6, NLRX1, NME3, NOD1, NOLC1, NOP58, NOSTRIN, NOTCH1, NPAT, NPEPL1, NPHP4, NPR1, NR1I2, NR2F6, NRDC, NRP1, NRROS, NRXN2, NRXN3, NT5C, NTM, NTN1, NTRK3, NUDCD3, NUDT3, NUP210, NUTF2, OAF, OASL, OBSCN, OFD1, OGFOD3, OLFM4, OPA3, OR52N1, ORC2, OSBPL3, OSBPL6, OTUD7A, OXCT1, P2RX1, P2RX7, P2RY6, P3H1, P3H2, P4HA3, PACSIN2, PADI1, PAGR1, PALS1, PARP12, PARP16, PARVA, PAX6, PAX7, PAX8, PBRM1, PBX1, PBX4, PC, PCDH1, PCDH17, PCGF5, PCIF1, PCSK7, PCSK9, PCYT1A, PDCD11, PDE11A, PDE4B, PDE4D, PDE4DIP, PDGFC, PDGFRL, PDLIM1, PDLIM2, PDLIM4, PDSS2, PDXK, PECAM1, PER3, PEX14, PFKFB2, PFKFB4, PGAM4, PHAF1, PHF2, PHF20, PHLDA1, PHLDB1, PHLDB3, PHYHIP, PID1, PIGL, PIGR, PIGU, PIK3C2B, PIK3CD, PIK3R5, PIK3R6, PITPNC1, PITPNM2, PITRM1, PIWIL2, PKD2, PKD2L1, PKIA, PKN2, PKNOX1, PLA2G15, PLA2G5, PLA2G7, PLAAT3, PLAUR, PLBD1, PLCD4, PLCH2, PLCL2, PLEC, PLEKHG1, PLEKHG5, PLEKHH3, PLEKHO1, PLIN1, PLPP1, PLSCR2, PLSCR4, PLVAP, PLXNB2, PMEPA1, PMM2, PNKD, PNLDC1, POC1A, PODXL2, POFUT1, POLN, POP4, POR, POU2F1, PPA2, PPARD, PPARG, PPP1R10, PPP1R37, PPP1R9A, PPP2R3A, PPP6R2, PPT1, PRAG1, PRDM1, PRDM15, PRDM16, PRDX6, PREB, PREX1, PRIMA1, PRKAG2, PRKAR1B, PRKCA, PRKCE, PRMT3, PRPF18, PRR3, PRR5L, PRUNE2, PRXL2A, PSEN2, PSMD6, PSTPIP1, PSTPIP2, PTAFR, PTF1A, PTGFRN, PTGIR, PTGS1, PTH2R, PTK2B, PTPN18, PTPRCAP, PTPRE, PTPRN2, PYCARD, QTGAL, RAB11FIP1, RAB11FIP5, RAB13, RAB31, RAB40C, RAB5C, RABEPK, RAC2, RAD51B, RAI1, RALGDS, RALGPS1, RAP1B, RAP1GAP2, RAPGEF1, RARA, RASA3, RASAL1, RASAL2, RASGEF1C, RASGRP1, RASSF3, RASSF5, RASSF6, RBM20, RBM24, RBM45, RBMS1, RBMS2, RBPMS, RCAN1, RCC1, RCN1, RCSD1, RDH10, REEP6, RELT, RET, RETREG3, RFC2, RFFL, RFLNA, RFTN1, RGCC, RGS12, RGS6, RGS8, RIN1, RIN3, RIPK3, RIPOR2, RLIM, RNF149, RNF150, RNF186, RNF216, RNH1, RORA, RP1L1, RPF2, RPH3AL, RPIA, RPS6KA1, RPS6KA2, RPTOR, RSPH1, RTP5, RUFY3, RUFY4, RUNX1, RUVBL1, RYBP, RYR2, RYR3, S100A1, S100A16, S100A3, SAMD14, SAMD4A, SBNO2, SCARA5, SCD, SCIMP, SCN11A, SCN4B, SCNN1A, SCOC, SCYL1, SDC4, SECISBP2, SELENON, SELL, SEMA6B, SERPINC1, SERPINE2, SERPINF2, SERTAD4, SERTM1, SEZ6L, SFRP2, SFSWAP, SFT2D3, SGK1, SGMS1, SGMS2, SGTA, SH2D3C, SH2D6, SH3BP5, SH3GL1, SH3PXD2A, SH3PXD2B, SH3TC1, SHANK2, SHMT1, SHQ1, SHTN1, SIDT2, SIK3, SIL1, SIT1, SKI, SLC11A2, SLC16A5, SLC19A1, SLC19A3, SLC20A2, SLC22A25, SLC23A2, SLC24A3, SLC24A4, SLC25A31, SLC25A37, SLC25A45, SLC25A46, SLC29A3, SLC2A1, SLC2A4RG, SLC2A8, SLC2A9, SLC35F3, SLC35H1, SLC37A2, SLC37A3, SLC38A1, SLC44A2, SLC45A4, SLC47A1, SLC47A2, SLC48A1, SLC4A8, SLC5A6, SLC66A1, SLC6A17, SLC6A6, SLC75A1, SLC7A6, SLC7A7, SLC7A8, SLC8B1, SLC9A1, SLC9C2, SLCO2B1, SLCO3A1, SLFN12L, SLMAP, SLX4, SLX4IP, SMAD2, SMAGP, SMARCD3, SMG6, SMG7, SMIM3, SMOC2, SMPX, SMYD2, SMYD4, SND1, SNED1, SNRPE, SNX29, SORBS1, SORCS2, SORL1, SP110, SP140, SPATA31E1, SPEF2, SPINT2, SPNS1, SPSB1, SPTSSA, SQOR, SRC, SRGAP1, SRGAP2, SRPK3, SSBP3, SSH1, ST3GAL1, ST3GAL3, ST3GAL5, ST6GAL2, ST6GALNAC4, STAG2, STARD10, STARD13, STARD7, STARD9, STIM1, STK11IP, STK24, STK32C, STK38L, STON1-GTF2A1L, STRA6, STUB1, STX1B, SULF2, SULT1A1, SUSD6, SVIL, SWAP70, SYNDIG1L, SYNE2, SYNJ2, SYNJ2BP, SYNM, SYS1, SYT4, SYT6, TACC1, TALDO1, TBC1D1, TBC1D10C, TBC1D14, TBC1D22A, TBC1D2B, TBC1D31, TBC1D4, TBC1D8, TBCD, TBX6, TC2N, TCEA3, TCF7L2, TCTN1, TDO2, TDRD9, TEC, TECPR1, TECPR2, TEDC2, TENM4, TET2, TFCP2L1, TFEB, TFF3, TGFA, TGFBI, TGFBR1, TGFBR3, TGFBRAP1, TGM3, TGM7, THAP12, THOC6, THRA, TIAM1, TIFAB, TIMP2, TIPE3, TK2, TKFC, TLN2, TM4SF19, TMC5, TMCC1, TMEM11, TMEM131L, TMEM190, TMEM207, TMEM209, TMEM220, TMEM273, TMEM43, TMEM51, TMEM53, TMEM63A, TMIGD3, TNFAIP8, TNFRSF10B, TNFRSF11A, TNFRSF1B, TNFRSF8, TNFSF4, TNIK, TNIP1, TNNI1, TNR, TNRC6B, TNS1, TNS3, TNXB, TOP1MT, TOP6BL, TP63, TP73, TPCN2, TPD52L2, TPRA1, TRAK1, TRAP1, TRAPPC2L, TRAPPC9, TREM1, TRIB1, TRIM14, TRIM21, TRIM4, TRIM8, TRIM9, TRIO, TRIOBP, TRPM3, TRPS1, TSG101, TSPAN14, TSPAN15, TSPAN3, TSSK3, TTC19, TTC21A, TTC7B, TTLL11, TTLL3, TTLL5, TTN, TTYH3, TUBGCP2, TVP23C-CDRT4, TXLNB, TXNRD2, TXNRD3, UBAC2, UBASH3B, UBE2E3, UBE2F, UBE2J2, UBE2U, UBP1, UBXN1, UCK1, UNC13D, UNC5B, UNC93A, UPK3A, UPP1, USH1C, USP12, USP2, USP30, USP31, USP35, UVRAG, VAC14, VASH2, VIPR1, VMP1, VOPP1, VPS37B, VPS45, VPS9D1, VSIG4, VWA8, VWF, WDR1, WDR17, WDR27, WDR46, WDR82, WFDC10B, WFDC13, WFS1, WIPI2, WWC2, WWOX, WWP1, XDH, XPC, XPNPEP1, XYLT1, YPEL2, ZBTB12, ZBTB18, ZBTB20, ZBTB7A, ZBTB8B, ZC3H12A, ZC3H12D, ZC3H4, ZC3H8, ZCCHC10, ZDHHC1, ZDHHC24, ZFAT, ZFP64, ZGRF1, ZKSCAN3, ZMIZ1, ZNF280D, ZNF354A, ZNF365, ZNF366, ZNF462, ZNF512, ZNF532, ZNF618, ZNF639, ZNF668, ZNF740, ZNRF1, ZSCAN16
